Paper: PMC12128611
Source: Rummagene, which extracts columns of genes from supplementary tables. Genes are given as human symbols even where the study used another organism, and not in the table's order.

Column: v1.xml-Table_5-Gene
Genes (22): ABO, ADRA1A, CCDC110, CENPF, CR1L, CRYBG2, CYP4B1, DVL1, HMCN1, IQCN, LCN15, MCCD1, NOTCH4, OBP2A, OR8D4, PELI2, PRP4K, STARD13, UNC5C, XIRP1, XIRP2, ZNF831
